Paper: PMC8152571
Gene lists read by software from the paper's tables and supplementary files (Rummagene). Names were converted to human gene symbols, whatever the organism studied; row order is not kept.

Column: SC-011-C9SC06479F-s004.xlsx-Proteasome-Unnamed_1
Genes (31): PSMC3, PSME2, PSMA8, PSMD9, PSMA7, PSMD11, PSMC5, PSMC2, PSME1, PSMB1, PSMC1, PSMD6, PSMA1, PSMA4, PSMA6, PSMD1, PSME3, PSMB7, PSMD14, PSMC6, PSMD3, PSMD5, PSMD12, PSMA3, PSMD2, PSMD8, PSMD13, PSMD10, PSMB3, PSMC4, PSMD7

Column: SC-011-C9SC06479F-s004.xlsx-Ribosome-Unnamed_1
Genes (114): RPL35, MRPS15, RPL3, RPL7A, RPS27A, RPL15, RPS27, RPL27, MRPL44, RPS6KA4, RPL19, MRPS2, MRPL47, RPL21, MRPS26, MRPL53, RPL32, MRPL33, RPL9, RPLP0, RPL26, RPS25, RPL4, RPSA, MRPL36, RPL39, RPS13, MRPL1, MRPL41, MRPL17, RPS27L, MRPL40, RPS8, RPL23A, RPL7L1, RPS9, RPL17, RPS12, RPL5, MRPL39, RPL24, MRPL37, MRPL9, MRPL49, RPL22, RPS19, RPL37, RPS6KA2, MRPL42, MRPS27, MRPL51, MRPS7, RPL11, RPS18, RPL10L, RPLP2, MRPL58, RPL36A, RPL8, RPL12, MRPL28, RPS5, RPS3A, MRPS23, RPS29, RPS6, RPS11, MRPS33, RPL10A, MRPL50, MRPL46, RPLP1, RPL30, MRPS6, RPL10, RPL18, RPS3, MRPS22, RPL27A, RPS24, RPL23, RPS7, RPS20, RPL3L, MRPS25, RPL6, MRPS5, MRPS9, RPS15, RPL35A, RPS23, MRPL4, RPS2, MRPL48, RPL13, MRPL45, RPS17, RPL18A, MRPL30, RPS16, MRPS35, RPL7, RPS21, RPL28, RPL29, MRPL3, RPL13A, MRPS34, RPS15A, RPS4X, MRPL11, RPS14, MRPS11, MRPL22

Column: SC-011-C9SC06479F-s006.xlsx-Proteasome-Unnamed_1
Genes (23): PSMD7, PSMC2, PSMD13, PSMC4, PSMA7, PSMD12, PSMA1, PSMD2, PSMC1, ADRM1, PSMC5, PSMC6, PSMC3, PSMD6, PSMD11, PSMD1, PSMA3, PSMA4, PSMD14, PSMB1, PSMD3, PSMA6, PSMD8

Column: SC-011-C9SC06479F-s006.xlsx-Ribosome-Unnamed_1
Genes (80): MRPL41, RPL5, MRPS5, RPL10L, DAP3, MRPL28, RPS5, MRPL48, RPL32, RPL24, RPL18, MRPS2, MRPL49, MRPS7, RPL30, RPL27, RPL23A, RPL23, RPL35, RPL27A, RPL7, MRPL1, RPL7A, MRPL47, RPL3, MRPL11, RPS21, RPL19, RPS11, MRPL4, RPL18A, RPL29, RPS16, RPS12, MRPL3, RPL35A, RPSA, RPL9, MRPL44, RPS9, RPS18, MRPL46, MRPL37, RPL12, RPL26, RPL7L1, MRPS35, RPL13, RPL4, RPL6, RPS13, RPS15A, RPL21, MRPL9, RPL10A, RPL36A, RPS14, RPL10, RPS19, RPL22, RPS7, RPS25, RPS2, MRPS15, RPS6, RPS3A, RPL13A, MRPS9, MRPL40, MRPS26, MRPS25, RPS17, RPLP0, RPL37, RPS4X, MRPS27, RPLP2, RPS15, MRPS22, RPL11
